Gene lists read by software from the paper's tables and supplementary files (Rummagene). Names were converted to human gene symbols, whatever the organism studied; row order is not kept.

Genes (6): CCL2 LEP RETN MMP3 SERPINE1 IL6
Column: biomolecules-12-01757.nxml--Gene
Caption: (Luxembourg), and GAPDH was used as an endogenous control. Primer sequences are shown in **Table 1**  Primers used for qRT-PCRCD 11bMCP-1IL-6RETNTNF-αIL-1βAdipoQLEPPAI-1MMP-3MMP-11

Paper: PMC9775594
